Gene lists read by software from the paper's tables and supplementary files (Rummagene). Names were converted to human gene symbols, whatever the organism studied; row order is not kept.

Genes (18): MZB1, TOP2A, COL1A1, CD3D, KRT14, CSF3R, CYTL1, KRT8, EPCAM, PPBP, HBA1, FLT1, CD163, LALBA, NKG7, TAGLN, CD79A, FCER1A
Column: 41598_2025_18654_MOESM1_ESM.docx-1-Maker_genes

Genes (16): S100A8, VWF, JCHAIN, TPSB2, FLT3, GATA2, CD68, SOX2, CDH1, RGS5, KRT18, CD3E, MKI67, CSN2, MS4A1, COL1A2
Column: 41598_2025_18654_MOESM1_ESM.docx-1-Maker_genes_1

Genes (12): G0S2, LUM, ACTA2, NANOG, KRT18, CD19, KLRD1, CD3G, CPA3, HBB, CDH5, CD14
Column: 41598_2025_18654_MOESM1_ESM.docx-1-Maker_genes_2

Genes (7): CXCR2, KRT7, PECAM1, KCNJ8, DCN, ITGAM, IL7R
Column: 41598_2025_18654_MOESM1_ESM.docx-1-Maker_genes_3

Genes (7): CXCR1, CSF1R, PDGFRA, NCR1, EMCN, KRT8, DES
Column: 41598_2025_18654_MOESM1_ESM.docx-1-Maker_genes_4

Paper: PMC12501235
